Gene lists read by software from the paper's tables and supplementary files (Rummagene). Names were converted to human gene symbols, whatever the organism studied; row order is not kept.

Genes (7): CD68 CTLA4 GFAP CD8A CD274 CD4 PDCD1LG2
Column: 13058_2016_Article_702.nxml--Target
Caption: TIL (CD**4**)  Spearman’s correlation (r) for continuous variablesCD4PCD8CD68PD-L1PD-L2PD-1a

Genes (5): CD8A CD274 PDCD1LG2 CD68 CD4
Column: 13058_2016_Article_702.nxml--Variable
Caption: TIL (CD**4**)  Spearman’s correlation (r) for continuous variablesCD4PCD8CD68PD-L1PD-L2PD-1a

Paper: PMC4847231
